Paper: PMC4422313
Source: Rummagene, which extracts columns of genes from supplementary tables. Genes are given as human symbols even where the study used another organism, and not in the table's order.

Column: 12864_2015_Article_1567.pdf-3-H_sapiens
Genes (7): ABCB5, GPX3, GSTP1, HSP90AA1, HSPA8, MT2A, SOD1
